Paper: PMC11829467
Source: Rummagene, which extracts columns of genes from supplementary tables. Genes are given as human symbols even where the study used another organism, and not in the table's order.

Column: 13104_2025_7140_MOESM1_ESM.pdf-0-Unnamed_0
Genes (13): AHNAK, APC, ATM, BRCA2, BRIP1, CIC, CPLANE1, DST, EIF4G1, IRS1, PIK3CA, SACS, TP53

Column: 13104_2025_7140_MOESM2_ESM.xlsx-cosmic_mut_bc_mut_gatk_hc_dbsnp-symbol
Genes (353): ABCF1, ABRAXAS2, ACP1, ACTB, ACVR2B, ADAMTS18, ADCK1, ADCY9, ADGRG4, ADNP, AFF3, AFF4, AHNAK, AKAP12, AKAP4, AKAP6, ALK, APC, ARFGEF2, ARHGAP29, ARHGEF35, ARHGEF37, ARID1A, ARID1B, ARL16, ASH1L, ASIC3, ASPDH, ASPH, ATM, ATN1, ATXN3, BCL9, BCORL1, BRAF, BRCA2, BRDT, BRIP1, BTK, BUB1, BUB1B, CACTIN, CAD, CAPN9, CASP2, CCDC170, CCND1, CCS, CD164L2, CD44, CDC42BPB, CDC5L, CDH1, CDK1, CDK11A, CDK15, CDKL3, CEACAM19, CENPK, CEP44, CEP76, CFAP69, CHD5, CHD6, CHD7, CHD8, CHEK1, CHL1, CHRNA5, CIC, CKLF, CNTN6, CNTRL, COL4A3, COMMD3-BMI1, CPLANE1, CPSF2, CREB1, CRYGS, CSF1R, CSMD3, CUBN, CYB5R2, CYP24A1, DBF4, DCTN2, DDRGK1, DIP2C, DST, DSTYK, DTX1, DUS3L, EGFR, EHBP1, EHMT2, EIF4B, EIF4G1, EMC9, EPHA4, EPHA6, EPS15, ERBB4, ERCC6, ESYT1, ETAA1, EXT1, F12, F8, FAM3D, FANCA, FANCG, FBN1, FBN2, FLI1, FLNA, FLOT1, FLT3, FMN2, FOXD2, FRAS1, FSCB, FZD1, GGT6, GHR, GIGYF2, GMPS, GOLGB1, GPER1, GPR119, GRM8, GRWD1, GTSE1, GUF1, HAUS4, HDAC4, HIPK3, HMMR, HNF1A, HNRNPA2B1, HOXA13, IDE, IGFBP4, INSRR, IRS1, ITGA10, ITGAV, ITPR2, IWS1, JAK1, KALRN, KDM2A, KIF24, KIFC2, KLHL20, KLHL29, KMT2A, KMT5A, LAMA1, LAMP1, LAP3, LATS1, LDLR, LGR5, LRGUK, LRP1, LRP1B, LRP2, LTA4H, MAD2L1, MAP2K1, MAP2K4, MAP3K11, MAP3K8, MAPK1, MAPK10, MAPK13, MARK2, MFNG, MGA, MIA2, MIS18BP1, MKS1, MN1, MPND, MTA1, MYH10, MYH11, MYH9, MYO3A, N4BP2, NAT10, NCOA2, NDUFV3, NEK10, NFATC2, NFKB1, NHERF1, NIBAN2, NOVA1, NRBP1, NSD1, NUAK2, NUMA1, NUP188, NUP210, NUP214, PACC1, PAK4, PCYT1A, PDS5B, PGAP3, PHF2, PHF20, PI4KB, PIK3CA, PIK3CG, PIK3R4, PINK1, PKMYT1, PKN1, PLAG1, PLD1, PLEC, PLEKHH1, PLXNA1, PML, PMS1, POLR2B, POLR3G, PPM1E, PPP1R10, PPP1R26, PRAM1, PREX2, PRKAR1A, PRKCD, PRKCQ, PRMT2IP, PRRC2A, PSKH2, PTAFR, PTEN, PTGS2, PTPN11, PTPRC, PUM2, RAD51AP1, RAF1, RAI1, RAP1GDS1, RASA1, RASGRF2, RAVER2, RB1, RBBP8, RBL2, RBM15, RECQL4, RGL1, RGS3, RHOA, RHOT2, RIOK2, ROR2, RPGRIP1L, RPL12, RPL22, RPN1, RPS6KA3, RXRA, SACS, SAXO4, SEMA6A, SETD5, SKA3, SKIC2, SLC38A6, SLC38A7, SLCO4A1, SNX19, SORL1, SP1, SPAG1, SPEG, SPEN, SPG11, SPRYD7, SS18, ST6GALNAC1, STAT3, STRAP, STRIP2, SULF1, SYNM, SZT2, TANC1, TBC1D10A, TBCK, TBX18, TCHH, TEC, TENT2, TFPI, TGFBR1, TLK1, TMEM128, TNFRSF8, TOP2A, TOR1AIP2, TP53, TPD52, TPM3, TPO, TRAP1, TREML2, TRERF1, TRIM17, TRIM37, TRPM8, TRPS1, TRPV4, TTC3, TTK, TUBGCP3, TUBGCP6, UAP1, UGP2, URB2, USP13, UTP11, VPS13B, VPS13D, VSIG10, WDR55, WRN, YY2, ZFHX3, ZMPSTE24, ZNF19, ZNF2, ZNF423, ZNF521, ZNF574, ZNF639, ZNF687, ZNF726, ZNF730, ZNF773, ZNF780B, ZNF805, ZNF852, ZSCAN18, ZUP1
